Paper: PMC3932025
Source: Rummagene, which extracts columns of genes from supplementary tables. Genes are given as human symbols even where the study used another organism, and not in the table's order.

Column: v1.xml-Table_4-Gene
Genes (10): TULP1, CRB1, SPATA7, RPE65, CEP290, GUCY2D, LRAT, RDH12, LCA5, AIPL1

Column: v1.xml-Table_5-Gene
Genes (10): LRAT, OTX2, PDE6A, CEP290, IQCB1, CRB1, GUCY2D, SPATA7, RPGRIP1, TULP1

Column: v1.xml-Table_6-Gene
Genes (5): TULP1, GUCY2D, CRB1, RDH12, PDE6A

Column: v1.xml-Table_7-Gene
Genes (7): CERKL, PRPH2, NR2E3, SAG, CLN3, PRPF31, BBS1
